Paper: PMC3773969
Source: Rummagene, which extracts columns of genes from supplementary tables. Genes are given as human symbols even where the study used another organism, and not in the table's order.

Column: v1.xml-Table_2-Genes_catalyze_androgens_andestrogens_synthesis_andbioactivation
Genes (19): HSD3B2, SRD5A2, CYP17A1, AKR1C4, STS, AKR1C3, HSD17B4, AKR1C2, HSD17B12, COMT, HSD17B3, CYP19A1, CYP11A1, HSD17B2, SRD5A1, HSD3B1, AKR1C1, HSD17B1, HSD17B7

Column: v1.xml-Table_2-Unnamed_4
Genes (8): UGT2B7, SULT1A1, SULT1E1, UGT2B28, UGT2B15, UGT2B17, UGT2B4, SULT2A1
